Gene lists read by software from the paper's tables and supplementary files (Rummagene). Names were converted to human gene symbols, whatever the organism studied; row order is not kept.

Genes (30): ACOX3 ACVR1 BMP1 CBL CDK2 CLDN11 DPP6 FA2H FGFR1 GRIK2 HIPK2 IDH3B JMJD7 KLHL27 NPY2R ORC3 PAF1 PI4KA PIGP PSMD8 RAC1 RFC4 RIOK2 SMAD3 SMARCB1 SPR TLN1 TLN2 TLR4 WASF1
Column: 12864_2023_Article_9936.nxml-Table_2-Genea

Genes (9): FA2H HIPK2 IDH3B NPY2R ORC3 PAF1 RFC4 SMAD3 WASF1
Column: 12864_2023_Article_9936.nxml-Table_3-Gene

Paper: PMC11140922
